Paper: PMC12488957
Gene lists read by software from the paper's tables and supplementary files (Rummagene). Names were converted to human gene symbols, whatever the organism studied; row order is not kept.

Column: 41598_2025_19220_MOESM1_ESM.pdf-3-B4
Genes (5): C2, C3, C4A, C7, PLEKHM1
